Paper: PMC8032655
Gene lists read by software from the paper's tables and supplementary files (Rummagene). Names were converted to human gene symbols, whatever the organism studied; row order is not kept.

Column: 41598_2021_87420_MOESM2_ESM.docx-11-Genes
Caption: of samples based on the variations in the gene expression was shown in Figure **S1**  Supplementary Information 2
Genes (7): RBM15, FOXP4, CALM1, FNBP1L, MCRS1, KLHL20, ANKRD17
